Gene lists read by software from the paper's tables and supplementary files (Rummagene). Names were converted to human gene symbols, whatever the organism studied; row order is not kept.

Genes (85): ADAM22, AKAP6, ALDH5A1, ANKRD46, AP2B1, ARL3, BCAN, BCL7A, BCR, CALCOCO1, CCSER2, CDH10, CEP68, CNOT6L, CPEB3, CREBRF, CSMD3, CUL3, CXXC4, DCAF5, DCAF8, DENND5B, DNAJC18, FBXL20, FRY, GDPD1, GLUD1, GPHN, GRID1, GSTA4, GTF2H5, HDAC4, HIF1AN, JMY, KCNIP3, KDM3B, KPNA5, MAPK10, MAPK8, MAPT, MBD5, METTL6, NCOA2, NF1, NTRK2, PBX1, PCM1, PHYHIPL, PID1, PNMA1, PPM1L, PPP2R5C, PPP6C, PSME3IP1, PUM2, RAB18, RAP2A, RFTN2, RNF146, RPL37, RPP30, RPRD2, RPS15A, RPS20, SATB1, SLC1A4, SLITRK5, SPIRE1, SPTAN1, TERF2, THRA, TMCC1, TMEM170B, TRIM8, TUB, UPF2, VIRMA, WAC, WDFY3, WDR48, WIPF2, ZMYND11, ZNF148, ZNF248, ZRANB1
Column: oncotarget-07-59098-s002.docx-0-Unnamed_0
Caption: corresponding to 85 and 79 genes respectively, were defined as the NF1-M and PTEN-M (**Supplementary Table S1**)

Genes (78): ACADSB, ADARB1, ANXA11, ARPP21, ATAD1, ATE1, ATP6V1G2, BTRC, C6orf136, CBFA2T3, CCDC186, CCNY, CDH18, CNRIP1, CREBRF, CYFIP2, DCUN1D5, DENND10, DGKE, DNAJC12, DOP1A, DPP10, ECPAS, FBRSL1, FBXL15, FHIP2A, FOXP1, FYRD1, GABARAPL1, GABRB3, GHITM, GRAMD1B, GRK3, HECTD4, HERC1, HERC4, HLF, INPP5A, JCAD, KIFBP, MADD, MAPK8, MORN4, MYCBP2, NDRG3, NMT2, NRG3, NTRK3, PCDH7, PGAP4, PIAS1, PLCL2, PPM1A, PPP2R2D, PPP2R5E, PPP3CB, PTEN, RAB11A, RAB11FIP2, RABGAP1L, RNF207, RPP30, RUNDC3B, RUNX1T1, SEC62, SGSM1, SH3BGRL2, SH3GL2, SHOC2, SLC25A16, SLK, SNAP91, TEF, TMOD2, UBE2D3, VPS26A, WAC, ZNF25
Column: oncotarget-07-59098-s002.docx-1-Unnamed_0
Caption: corresponding to 85 and 79 genes respectively, were defined as the NF1-M and PTEN-M (**Supplementary Table S1**)

Genes (25): BCAT1, CAMK2D, CD151, DENND2A, DUSP6, FABP7, IGFBP2, IL1RAP, JAG1, LYPLA1, PDGFA, PDIA6, RHOJ, SLC27A3, SPRY1, SPRY2, SPRY4, STK17A, TNFRSF19, TRIB2, TRIO, UBALD2, VAV3, WEE1, ZYX
Column: oncotarget-07-59098-s002.docx-2-Unnamed_0
Caption: corresponding to 85 and 79 genes respectively, were defined as the NF1-M and PTEN-M (**Supplementary Table S1**)

Genes (38): ACOT1, ALG1L2, BTNL3, CALML3, CDK4, CDK6, CDKN2A, DEFB131A, EGFR, ERICH1, EYA1, FFAR1, GALNTL6, GSTM1, GSTT1, GSTT4, HCN1, KIAA1217, KLRB1, KRTAP9-9, LCE3C, LNX1, MLIP, NEGR1, OR4P4, OR51A2, OR52N1, PLAAT1, PLK2, PRSS1, PRSS2, SCAPER, SIRPB1, TAFA4, TAS2R43, UGT2B17, UGT2B28, WDR1
Column: oncotarget-07-59098-s002.docx-3-Unnamed_5
Caption: corresponding to 85 and 79 genes respectively, were defined as the NF1-M and PTEN-M (**Supplementary Table S1**)

Genes (10): ASB13, DEFB130A, FFAR3, KIAA1217, LOC391322, MSC, OR4C11, OR52N5, PRSS2, TSPAN31
Column: oncotarget-07-59098-s002.docx-3-Unnamed_6
Caption: corresponding to 85 and 79 genes respectively, were defined as the NF1-M and PTEN-M (**Supplementary Table S1**)

Genes (11): CAPZA2, CDK4, CDKN2A, CPM, EGFR, FOXD4, KISS1, KIT, LIPF, RCBTB2, TNFRSF9
Column: oncotarget-07-59098-s002.docx-4-Unnamed_5
Caption: corresponding to 85 and 79 genes respectively, were defined as the NF1-M and PTEN-M (**Supplementary Table S1**)

Genes (9): CAV1, CDKN2B, CYP27B1, MDM2, MDM4, PARK7, PDGFRA, RNLS, ZNG1A
Column: oncotarget-07-59098-s002.docx-4-Unnamed_6
Caption: corresponding to 85 and 79 genes respectively, were defined as the NF1-M and PTEN-M (**Supplementary Table S1**)

Genes (8): B4GALNT1, CHIC2, ERRFI1, LIPJ, MET, MTAP, PIK3C2B, RAP1B
Column: oncotarget-07-59098-s002.docx-4-Unnamed_7
Caption: corresponding to 85 and 79 genes respectively, were defined as the NF1-M and PTEN-M (**Supplementary Table S1**)

Genes (6): CPSF6, GSX2, IFNE, KIF5A, REN, WNT2
Column: oncotarget-07-59098-s002.docx-4-Unnamed_8
Caption: corresponding to 85 and 79 genes respectively, were defined as the NF1-M and PTEN-M (**Supplementary Table S1**)

Genes (9): CDKN2B, IRS2, KANK1, KIT, MDM2, OVCH1, PEX1, PRG4, PTPRB
Column: oncotarget-07-59098-s002.docx-5-Unnamed_6
Caption: corresponding to 85 and 79 genes respectively, were defined as the NF1-M and PTEN-M (**Supplementary Table S1**)

Genes (7): KCNMB4, MTAP, MYO16, PDGFRA, RAP1B, SAMD9, ZNG1A
Column: oncotarget-07-59098-s002.docx-5-Unnamed_7
Caption: corresponding to 85 and 79 genes respectively, were defined as the NF1-M and PTEN-M (**Supplementary Table S1**)

Genes (6): CHIC2, CPSF6, DMRTA1, DOCK8, GATAD1, ODR4
Column: oncotarget-07-59098-s002.docx-5-Table_S5
Caption: corresponding to 85 and 79 genes respectively, were defined as the NF1-M and PTEN-M (**Supplementary Table S1**)

Genes (30): AKT1, BRAF, EFNA1, EFNA4, EFNB2, EGFR, EPHA1, EPHB3, EPHB4, EPHB6, ERBB3, FGF14, FGF22, FGF23, FGF6, FGFR1, FGFR3, KDR, KIT, MET, NF1, NTF3, PDGFA, PDGFRA, PIK3CA, PIK3R1, PTEN, SEMA3A, SEMA3D, SEMA4A
Column: oncotarget-07-59098-s002.docx-6-Unnamed_1
Caption: corresponding to 85 and 79 genes respectively, were defined as the NF1-M and PTEN-M (**Supplementary Table S1**)

Genes (29): AKT1, ANGPT1, BRAF, EFNA1, EFNA4, EFNB2, EGFR, EPHA1, EPHB3, EPHB4, EPHB6, FGF14, FGF22, FGF23, FGF6, INSRR, KDR, KIT, MET, NF1, NTF3, NTRK1, PDGFRA, PIK3CA, PIK3R1, PTEN, SEMA3A, SEMA3D, SEMA4A
Column: oncotarget-07-59098-s002.docx-7-Unnamed_1
Caption: corresponding to 85 and 79 genes respectively, were defined as the NF1-M and PTEN-M (**Supplementary Table S1**)

Genes (12): AKT1, EGFR, EPHB3, FGFR1, FGFR3, KDR, KIT, MET, NF1, PDGFRA, PIK3CA, PTEN
Column: oncotarget-07-59098-s002.docx-8-Unnamed_1
Caption: corresponding to 85 and 79 genes respectively, were defined as the NF1-M and PTEN-M (**Supplementary Table S1**)

Genes (33): ANGPT1, ANGPT2, AREG, DDR2, EFEMP1, EFNA4, EFNB1, EFNB2, EGF, EPHA2, EPHA3, EPHB2, EPHB4, ERBB2, FGFR1, FGFRL1, FLT3LG, HGF, MET, NRP1, NRP2, PDGFA, PDGFD, PDGFRB, PDGFRL, PLXNA3, PLXNB2, PTK7, ROR1, RYK, SEMA3A, SEMA3F, VEGFA
Column: oncotarget-07-59098-s002.docx-10-Genes_enriched_in_RMPAhigh_gliomas
Caption: corresponding to 85 and 79 genes respectively, were defined as the NF1-M and PTEN-M (**Supplementary Table S1**)

Genes (27): EFNA3, EFNB3, EPHA10, EPHB1, EPHB6, ERBB3, ERBB4, FGF12, FGF13, FGF14, FGF9, IGF1, L1CAM, LMTK2, LMTK3, NRG3, NTRK2, NTRK3, PLXNB1, PLXNB3, SEMA3D, SEMA3G, SEMA4A, SEMA4D, SEMA4G, TNK2, TYRO3
Column: oncotarget-07-59098-s002.docx-10-Genes_enriched_in_RMPAlow_gliomas
Caption: corresponding to 85 and 79 genes respectively, were defined as the NF1-M and PTEN-M (**Supplementary Table S1**)

Paper: PMC5312298
